Paper: PMC3664578 (part 5 of 11)
Gene lists read by software from the paper's tables and supplementary files (Rummagene). Names were converted to human gene symbols, whatever the organism studied; row order is not kept.

Column: pone.0064868.s002.xlsx-Fig5-Table5_6-top_484_genes_increased_n_484; pone.0064868.s002.xlsx-SI_FigsS1-S3-top_484_genes_increased_n_484
Genes (466): AAK1, ABCC4, ACKR3, ACSL3, ACSM3, ACTN1, ADAM9, ADAMTS12, ADGRE1, AFF1, AGPAT5, AHRR, AK4, AKT3, ALDOC, ALPK2, ANK2, ANKRD37, ANXA4, ANXA6, AP1S1, AP1S2, AP1S3, APOBEC3B, APOOL, ARAP2, ARHGAP18, ARHGAP26, ARHGEF3, ARMC9, ARMCX1, ARMCX2, ASAH1, ATF3, ATP2C1, ATP7A, AUTS2, B3GNT2, B4GALT6, BATF3, BCAP29, BCAT1, BCL2, BCL2L10, BHLHE22, BHLHE40, BIVM, BLVRA, BMAL2, BMPR2, BNIP3, BTLA, CABLES1, CAMK4, CAMSAP2, CANX, CAPG, CAPN2, CAV1, CCDC50, CCL22, CCL4, CCL5, CCND2, CCR10, CCR6, CCR7, CD109, CD200, CD226, CD274, CD28, CD300A, CD44, CD70, CDK8, CDKN1A, CELF2, CERS6, CHI3L2, CHMP4C, CHST7, CIBAR1, CLIC2, CLIC6, CMBL, CNN3, CORO1C, CPEB4, CPNE8, CPOX, CRY1, CST3, CTH, CTNNA1, CTNND1, CTSC, CTTNBP2NL, CYBRD1, CYFIP1, CYP1B1, CYP51A1, CYSLTR1, CYTH3, DAPK1, DCTD, DDIT4, DDR2, DDX60, DENND11, DENND4C, DHCR24, DHCR7, DNASE1L3, DNM3, DNMT3A, DOCK4, DPP4, DRAM1, DSE, DSG2, DST, DUSP16, DUSP4, DUSP5, EBI3, EFNA5, EIF2AK2, ELOVL6, ELOVL7, EMP3, ENTPD1, EPDR1, ERO1A, ETV6, EXTL2, F13A1, FADS1, FAM161A, FAM162A, FAM171B, FAS, FBXO6, FCER2, FCGR2B, FCGR2C, FDXR, FERMT2, FEZ1, FGR, FH, FNIP2, FRMD4A, FSCN1, FSD1L, FUT7, GALNT10, GAS7, GATA3, GDF15, GFPT1, GIMAP2, GIMAP6, GIMAP8, GLDC, GLT1D1, GLUL, GNA15, GNG11, GNPDA1, GPHN, GPNMB, GPR15, GPR183, GSDME, HDGFL3, HERC5, HES1, HEY1, HILPDA, HINT3, HIPK2, HK2, HMGCS1, HMGN5, HOMER1, HSDL2, HSPA4L, IER3, IFI44, IFI44L, IFIH1, IFIT1, IFIT2, IFIT3, IFIT5, IFITM1, IFITM2, IKZF2, IL10, IL10RB, IL12RB2, IL15, IL18R1, IL1A, IL1R2, IL27RA, IL2RB, IL4I1, IL6ST, INSIG1, INSR, IPCEF1, IRF2BP2, IRF2BPL, IRF4, ISG15, ITGA4, JAG1, JHY, KCND2, KCNK1, KDSR, KIF21A, KLF3, KLF9, KSR1, LACTB, LAMC1, LAMP3, LAPTM4B, LARP6, LATS2, LDLR, LGALS1, LGALS14, LGALS3, LGR4, LIPG, LMNA, LPAR6, LPGAT1, LRIG3, LTA, LY6E, LYPD6B, MACC1, MACIR, MAFF, MAL, MAML2, MAP1B, MAP3K5, MARCKS, MARVELD2, MB21D2, MBOAT1, MCOLN3, MCTP1, ME1, METTL16, METTL8, MGLL, MGST1, MGST3, MLLT3, MNDA, MOXD1, MREG, MSC, MSMO1, MSX1, MUC19, MX2, MYO6, NAA35, NACC2, NAMPT, NCF2, NCKAP1, NEFH, NEXN, NFE2L3, NID1, NLRP2, NMT2, NOD2, NQO1, NRXN3, NUDT4, OAS1, OAS2, OAS3, OASL, OPTN, OTP, OXR1, OXTR, P2RY10, P3H2, PAK1, PARP9, PARVB, PCGF2, PDCD1LG2, PDCD4, PDLIM5, PDP2, PECR, PERP, PFKFB4, PHACTR1, PHLDA2, PIK3R3, PIK3R5, PIK3R6, PIP5K1B, PIR, PLA1A, PLAAT3, PLAC8, PLIN2, PLSCR1, POFUT4, POLK, PON2, PPARGC1B, PPFIBP1, PREX1, PRR18, PRTFDC1, PRXL2C, PSTPIP2, PTGR1, PTGR3, QKI, QPRT, RAB13, RAB31, RAB38, RAPGEF2, RARA, RBM47, RCN1, RDH11, RDX, RFLNB, RGS20, RHEBL1, RHOBTB3, RHOC, RILPL2, RNASE6, RNF11, RNF144A, RNF157, ROBO1, RORA, RPS6KA2, RRAGD, S100A6, S1PR1, SACS, SAMD9L, SC5D, SCD, SCD5, SCML1, SEPTIN10, SERPINB10, SESN2, SGPP2, SIDT1, SIX3, SKIC3, SLAMF1, SLAMF7, SLC12A6, SLC12A8, SLC19A2, SLC25A30, SLC25A43, SLC2A3, SLC38A5, SLC7A11, SLCO4C1, SMAD1, SMARCA1, SMARCA2, SMIM3, SNX4, SOCS2, SOWAHC, SPARC, SPART, SPATA18, SPATA7, SPATS2L, SQLE, SRGN, ST7, STARD13, STARD4, STAT1, STK3, STOM, SUB1, SUSD1, TANC1, TBC1D9, TBXT, TEAD4, TFPI2, TFRC, TGFBR3, THAP10, TIMP1, TLR7, TM6SF1, TMCC3, TMEM170B, TMEM273, TMEM38B, TMEM45A, TMEM97, TMOD1, TNFRSF10B, TNFRSF19, TNFRSF8, TNFSF13B, TNFSF14, TNFSF9, TNIK, TOM1L1, TPRG1, TRIB3, TRIM5, TRIM6, TRIM69, TRIQK, TSPAN12, TWSG1, TXN, UBE2L6, UBE2QL1, UBXN7, UGT2B17, USP18, USP46, UST, UTP23, VASH2, VEGFA, VLDLR, VPS35, WARS1, WSB2, XAF1, YBX3, YES1, ZBED3, ZC3H12C, ZC3HAV1L, ZEB1, ZMAT3, ZNF697

Column: pone.0064868.s002.xlsx-Fig5-Table5_6-Leonard_et_al_decreased_in_GC-LCL_v_GC_B_cells_SAM_FDR_1_FC_2_n_1680; pone.0064868.s002.xlsx-SI_FigsS1-S3-Leonard_et_al_decreased_in_GC-LCL_v_GC_B_cells_SAM_FDR_1_FC_2_n_1680
Genes (1446): A4GALT, ABCA1, ABCA7, ABCB6, ABHD3, ABLIM1, ACACB, ACIN1, ACP2, ACRBP, ACSF3, ACSL5, ACTR3, ACTR5, ACY3, ACYP2, ADA2, ADAM17, ADAM19, ADAM28, ADARB1, ADCK2, AEBP1, AFF2, AFF3, AFF4, AGO4, AICDA, AIM2, AKAP10, AKAP17A, AKAP19, AKAP5, AKAP9, AKNA, AKT2, ALDH16A1, ALG13, ALG6, ALOX5, AMFR, AMIGO2, ANAPC2, ANK1, ANK3, ANKMY2, ANKRD10, ANKRD13A, ANKRD28, ANKRD36, ANLN, ANXA2R, AP1G2, AP1S2, AP4S1, APBB3, APLN, APLP2, APOM, AQP3, ARF1, ARF6, ARGLU1, ARHGAP19, ARHGAP24, ARHGAP33, ARHGAP9, ARHGEF1, ARHGEF39, ARHGEF6, ARHGEF7, ARID1A, ARID2, ARL2BP, ARLN, ARMC5, ARMH1, ARPC4, ARRDC1, ARRDC2, ARRDC3, ARRDC4, ASAP3, ASB13, ASB2, ASB6, ASPH, ASPM, ASXL1, ATF7IP2, ATG16L1, ATG2B, ATL1, ATM, ATOSA, ATP2A3, ATP6V1C1, ATP6V1G1, ATP6V1G3, ATP9A, ATPAF2, ATXN7, AUTS2, AZGP1, B3GLCT, B4GALT1, BACH2, BAG2, BAG6, BANK1, BASP1, BBX, BCAR3, BCAS4, BCL11A, BCL2L11, BCL3, BCL6, BCL7A, BCOR, BCR, BEND5, BICD2, BICDL1, BIK, BIN1, BIRC6, BLCAP, BLOC1S6, BMP7, BOD1L1, BPTF, BRD8, BROX, BRWD1, BTAF1, BTG1, BTN1A1, BTN2A2, BTNL9, BZW2, C1QTNF3, C1S, C1orf162, C2CD3, C2orf68, C3orf70, C5, C6orf163, CABIN1, CADPS, CALM1, CALM3, CAMK1, CAMK2B, CAMP, CAND1, CAPN10, CARD11, CARD8, CARHSP1, CARMIL2, CASP2, CASP4, CASP8, CASP9, CBARP, CBFA2T2, CBFA2T3, CBX3, CBX5, CCAR2, CCDC102A, CCDC107, CCDC126, CCDC136, CCDC149, CCDC18, CCDC191, CCDC85A, CCDC88A, CCDC88C, CCDC90B, CCDC91, CCDC92, CCM2, CCNB2, CCND3, CCNG2, CCNI, CCNJ, CCNL1, CCNL2, CCP110, CD14, CD180, CD19, CD1C, CD1D, CD22, CD247, CD2BP2, CD37, CD38, CD40, CD47, CD72, CD79A, CD79B, CD81, CD83, CD9, CDC20, CDC25B, CDCA3, CDCA7, CDCA7L, CDK13, CDK2AP2, CDK5RAP3, CDKN2C, CDKN2D, CDKN3, CELF6, CELSR1, CENATAC, CENPC, CENPE, CENPF, CENPT, CEP128, CEP135, CEP295, CEP85L, CERK, CERS4, CFAP119, CFAP251, CFAP299, CFB, CGGBP1, CHCHD7, CHD2, CHD3, CHIC2, CHKB, CHMP7, CHN2, CHPF, CHRNA1, CHST15, CHST8, CHTOP, CIMAP1B, CIRBP, CITED2, CKAP2, CLASP2, CLCN3, CLCN4, CLDN23, CLEC11A, CLEC2D, CLIC4, CLINT1, CLK4, CLPTM1L, CMTM7, CNBD2, CNOT6L, CNPPD1, CNR1, CNTROB, COBLL1, COL9A3, COPG1, COPS7B, COQ10A, CORO1A, CORO2A, CPM, CPNE5, CPQ, CPSF1, CPSF6, CRACD, CRAMP1, CREBZF, CRHBP, CRIP3, CRYGS, CSE1L, CSF2RB, CSK, CSNK1A1, CTCF, CTDSP1, CTDSP2, CTLA4, CTNNB1, CTPS2, CUL3, CUL5, CUX1, CWC25, CXCL8, CXCR4, CXCR5, CXXC5, CYB561A3, CYB561D2, CYBA, CYBB, CYBC1, CYP2U1, CYP39A1, CYRIA, CYRIB, CYTH4, DAAM1, DACT3, DAZAP2, DBNL, DCAF12, DCAF15, DCAF8, DCBLD2, DCK, DCP2, DCUN1D1, DDAH2, DDX11, DDX39A, DDX50, DEF8, DENND1B, DENND3, DENND4B, DENND6A, DEPDC1, DEPDC5, DEPTOR, DERL3, DESI2, DET1, DGKA, DGKQ, DGKZ, DHFR, DIDO1, DIS3L2, DLG1, DMTF1, DNAAF1, DNAH1, DNAJB2, DNAJC10, DNAJC27, DNAJC4, DNASE1, DNMT3B, DOCK9, DOK3, DPEP2, DPH7, DTNBP1, DTX1, DUS1L, DUSP1, DUSP15, DUSP6, DYNC1H1, DZIP3, E2F2, E2F5, E2F8, EAF2, EBF1, EED, EEIG2, EEPD1, EFHC1, EFNB2, EGR1, EHBP1L1, EHD3, EHD4, EHMT1, EID3, EIF1, EIF4A2, EIF5, ELK3, ELMO1, ELMO3, EMB, EML6, EMSY, ENTPD4, EP300, EPC1, EPM2AIP1, ERCC1, ERMN, ERP27, ERP44, ESPL1, ESR1, ETS1, EVA1B, EVI2B, EVL, EWSR1, EXOC3, EXOC6, EYA3, EZH2, EZR, FADS3, FAM107B, FAM110A, FAM13B, FAM184A, FAM193B, FAM219A, FAM241A, FAM3A, FAM3C, FAM53B, FAM76B, FANCA, FBH1, FBLN5, FBP1, FBXL7, FBXO11, FBXO21, FBXO3, FBXO9, FCHO1, FCHSD1, FCRL1, FCRL2, FCRL3, FCRL5, FCRLA, FEZ2, FGD3, FGD6, FGF13, FKBP5, FLOT2, FLT1, FNBP1, FNDC1, FNIP1, FOLR2, FOS, FOSB, FOXO1, FOXP1, FRAT1, FRY, FUBP1, FUBP3, FUS, FYRD1, FZD3, GABARAPL1, GABPB2, GALM, GALNT12, GALNT14, GAPT, GARRE1, GBA2, GCHFR, GCNA, GGA2, GGNBP2, GIGYF1, GIGYF2, GIT2, GKAP1, GLIPR1, GLS, GLYCTK, GMDS, GMEB1, GNA13, GNAS, GNAZ, GNB4, GNB5, GNRH1, GOLGA4, GORASP1, GPAT4, GPATCH2, GPBP1L1, GPD1L, GPLD1, GPR18, GPR82, GPSM2, GPT2, GPX7, GRAMD1C, GRAMD4, GRAP, GSAP, GSPT1, GTF3A, GUCA1A, GZMB, H1-10, H1-3, H1-5, H2AC13, H2AC14, H2AC16, H2AC17, H2AC4, H2AC8, H2AX, H2AZ2, H2BC14, H2BC5, H2BC9, H3-3B, H3C2, H3C3, H4C5, HACD1, HACD2, HAUS5, HAUS8, HCLS1, HDAC6, HDAC7, HDAC9, HECA, HECTD4, HELQ, HELZ, HEMGN, HENMT1, HERC3, HES6, HGSNAT, HHEX, HINT1, HIP1R, HJURP, HLA-DMA, HLA-DMB, HLA-DOA, HLA-DOB, HLA-DPA1, HLA-DQA1, HMCES, HMGB1, HMGB2, HMGB3, HNRNPA2B1, HNRNPA3, HNRNPD, HNRNPH2, HNRNPL, HNRNPLL, HNRNPM, HNRNPU, HOOK3, HOPX, HRK, HSBP1, HSPA2, HSPBAP1, HTR3A, HYI, ICOSLG, IFT25, IFT27, IFT52, IFT54, IFT57, IFT80, IGL, IGLL1, IGSF10, IGSF8, IKBKE, IKZF1, IL10RA, IL12RB1, IL4R, ILF3, IMP4, INAFM1, ING3, INO80E, INPP5D, INPP5E, INPP5F, INTS1, IQGAP3, IRAG2, IRS1, ISYNA1, ITFG2, ITGA6, ITGAE, ITGAL, ITGB1, ITPKB, ITPR3, ITPRIPL2, ITSN2, JAK1, JAK3, JAZF1, JCHAIN, JSRP1, JUN, JUND, KANK1, KANK2, KAT2B, KAT6A, KAT8, KATNAL1, KBTBD11, KBTBD8, KCNC3, KCNH8, KCNK12, KCNMB3, KCNMB4, KCTD13, KCTD6, KDM1B, KDM3B, KDM5D, KDM7A, KIAA0040, KIF11, KIF22, KIF23, KLF12, KLF2, KLF4, KLF6, KLHL14, KLHL24, KLHL42, KLHL5, KLHL6, KLK15, KLRK1, KMT2A, KNL1, KPNA1, KPNA5, KRR1, LAIR1, LBH, LBR, LCOR, LDLRAD4, LENG8, LHFPL2, LHPP, LIG1, LIMD2, LIMS2, LIPE, LMO2, LOC728743, LONP2, LOXL2, LPP, LRCH3, LRIG1, LRRC10B, LRRC37A2, LRRC37A3, LRWD1, LSM10, LSM14A, LSP1, LTB, LTB4R, LTBP1, LTBP3, LTK, LUC7L, LUC7L3, LYL1, LZTFL1, MACROH2A1, MADD, MALSU1, MAML3, MAN2A1, MAP1S, MAP2, MAP3K1, MAP3K2, MAP3K8, MAP4K1, MAP4K4, MAPK13, MAPK8IP3, MAPRE2, MARCHF1, MARCHF6, MARCKSL1, MAST2, MAST3, MAZ, MBD4, MBD6, MBNL1, MBNL2, MCM5, MCRIP1, MCTP2, MDC1, MDM4, MED13L, MED17, MED20, MED23, MED25, MED6, MEF2D, MEN1, MET, METAP2, METRNL, METTL25B, METTL3, MEX3C, MICAL3, MID1, MILR1, MKI67, MLXIP, MME, MOB1B, MORC4, MORF4L2, MPHOSPH6, MPHOSPH9, MPZL3, MSANTD2, MSI2, MSS51, MT-ATP6, MT-CO3, MTA3, MTF2, MTM1, MTMR1, MTMR12, MTMR14, MTMR9, MTURN, MXD3, MYBL1, MYBL2, MYEF2, MYH11, MYL6, MYLIP, MYNN, MYO9A, MYSM1, MZB1, MZF1, N4BP2L2, NAA38, NAA50, NADK2, NANS, NBPF10, NCOA2, NCOA5, NDC1, NDFIP1, NDUFA5, NDUFB8, NEDD4L, NEIL1, NEIL3, NELFCD, NEMP1, NEMP2, NET1, NFATC1, NFATC2, NFKBID, NFX1, NFYA, NFYB, NGLY1, NIBAN3, NISCH, NKTR, NKX6-3, NLK, NLRC3, NMU, NOL9, NOP53, NPAS1, NPFF, NPIPB3, NRF1, NRGN, NSD1, NSMCE4A, NSUN6, NT5C2, NUCB2, NUCKS1, NUDT17, NUMA1, NUP153, NUP210, NXF1, NXPE3, OCEL1, ODC1, ODF2, OFD1, OGA, OGFRL1, OGG1, OGT, ORAI2, OS9, OSBPL10, OSBPL5, OSBPL8, OTUD1, OTUD3, P2RX5, P2RY12, P2RY8, P4HA2, PABPC1L, PACSIN1, PAF1, PAG1, PAGR1, PALLD, PAN2, PAN3, PAPSS1, PARP11, PARVG, PATZ1, PAWR, PAXX, PBXIP1, PCBP2, PCED1B, PCF11, PCIF1, PCMTD2, PCSK7, PDCD6, PDE4D, PDE4DIP, PDE7A, PDE8B, PDE9A, PDGFD, PDIA4, PDLIM2, PDSS2, PDZD2, PELI1, PEX39, PEX5, PFKFB3, PGBD2, PGGT1B, PHC3, PHF1, PHF10, PHF19, PHF20L1, PHF8, PHLPP1, PHYKPL, PICALM, PIF1, PIGG, PIK3C2B, PIK3CG, PILRB, PIM1, PITPNC1, PLD4, PLEKHA2, PLEKHF2, PLEKHG1, PLEKHG4B, PLK1, PLXND1, PM20D2, PNISR, PNN, PNPLA2, PODXL, POLD4, POLH, POLQ, POU2F2, POU4F1, PPDPF, PPHLN1, PPIL2, PPIP5K1, PPM1E, PPP1R12C, PPP1R18, PPP1R3E, PPP2R2A, PPP2R5C, PPP3CB, PPP4R3A, PPP6R1, PPP6R3, PRDM10, PRDM15, PRKACB, PRKAR2B, PRKCA, PRKD2, PRKD3, PRKRIP1, PRP4K, PRPF18, PRPF38A, PRR14, PRRC2B, PSIP1, PSMD6, PSME4, PSPC1, PSRC1, PTAR1, PTEN, PTGER3, PTK2, PTP4A2, PTPN18, PTPRC, PTPRCAP, PTPRJ, PTPRO, PTPRS, PTS, PVRIG, PWWP2B, PXK, PXYLP1, QKI, QPCT, QSOX2, QTMAN, RAB12, RAB2A, RAB3GAP2, RAB4B, RABAC1, RABEP2, RABGAP1, RALGPS1, RALGPS2, RAPGEF5, RAPH1, RASA2, RASAL1, RASGRP2, RASSF2, RAVER1, RBBP4, RBBP6, RBM25, RBM33, RBM39, RBM4, RBM4B, RBM5, RBM6, RBM8A, RBMS1, RC3H2, RCAN3, RCCD1, RCE1, RCOR1, REL, RERE, REV3L, REXO1, REXO2, RFC1, RFX1, RGCC, RGL2, RGPD1, RGS13, RGS19, RGS2, RHOQ, RIPOR2, RLIM, RMI2, RNASEH2C, RNF103, RNF123, RNF144B, RNF175, RNF19B, RNFT1, RNFT2, RNGTT, RP2, RPAIN, RPL10, RPL10A, RPL17, RPL7, RPRD1A, RPRD1B, RRAS2, RRBP1, RRM2B, RSKR, RSRP1, RTN4IP1, RUBCNL, RUFY3, RUNX1, RUNX2, S100A10, S100Z, S1PR2, SAFB, SAFB2, SAP30L, SAR1B, SARDH, SATB1, SAXO6, SAYSD1, SBF1, SCAF11, SCAF4, SCT, SEC14L1, SEL1L3, SELENOM, SELENOO, SELENOT, SEMA4A, SEMA4B, SEPTIN1, SEPTIN6, SERINC2, SERP2, SERPINA9, SESN3, SESTD1, SETBP1, SETD4, SETD7, SETDB2, SF3A2, SFI1, SFPQ, SFTPC, SFXN4, SGK1, SGK3, SGPP1, SH2B1, SH3BP5, SH3TC1, SHC1, SHISAL2A, SHKBP1, SHLD1, SIAH2, SIGIRR, SIGLEC10, SIT1, SKP1, SLA, SLBP, SLC15A2, SLC16A2, SLC16A6, SLC22A15, SLC25A27, SLC25A37, SLC26A6, SLC2A5, SLC30A4, SLC35D1, SLC35F5, SLC38A10, SLC38A9, SLC41A1, SLC44A1, SLC44A2, SLC48A1, SLC4A8, SLC6A16, SLC6A6, SLC7A6, SLCO3A1, SLX4, SMAD2, SMAD5, SMARCA4, SMARCB1, SMARCD1, SMIM20, SMPDL3A, SMTN, SNAP23, SNRNP70, SNRPA1, SNRPN, SNTA1, SNX18, SNX22, SNX29, SNX30, SNX5, SON, SOS1, SOX15, SOX5, SOX6, SP1, SP140, SPAG16, SPEN, SPI1, SPIB, SPINK2, SPINT2, SPOCK2, SPPL2B, SPRED2, SPSB3, SPTAN1, SRGAP2, SRRM2, SRRT, SRSF3, SRSF4, SRSF5, SRSF6, SRSF7, SRSF9, SSBP2, SSBP3, SSC5D, SSPN, ST14, STAC3, STAP1, STIM2, STK17B, STK38, STK39, STK4, STK40, STMN1, STRBP, STX7, STXBP2, STXBP6, SUGCT, SUGP2, SULT1A1, SULT1A2, SUPT4H1, SUSD3, SWAP70, SYBU, SYF2, SYK, SYMPK, SYNCRIP, SYNE1, SYNE2, SYNRG, SYPL1, SYT17, SYT5, SYTL1, SYTL2, SYVN1, TACC1, TACC3, TADA3, TAF10, TAF1C, TAF9B, TAGAP, TAGLN, TAOK2, TAPT1, TASOR2, TBC1D1, TBC1D10B, TBC1D10C, TBC1D2, TCF15, TCF3, TCF4, TCIRG1, TCL1A, TCL1B, TEAD2, TENT5C, TEPSIN, TERF2, TERT, TFEC, TFRC, TG, TGFBR2, THAP12, THEM4, THOC6, TIA1, TIGD1, TLE4, TLR9, TM2D1, TMC5, TMC6, TMED5, TMED6, TMEM107, TMEM123, TMEM129, TMEM131, TMEM131L, TMEM134, TMEM151B, TMEM259, TMEM267, TMEM39B, TMEM43, TMEM71, TMEM80, TMEM86B, TMSB15A, TMT1A, TNFRSF10A, TNFSF8, TNK2, TNKS, TNKS2, TNPO1, TNRC6A, TNS3, TOP6BL, TOX, TP53, TP53BP2, TP53INP1, TPCN2, TPD52, TPGS2, TRA2A, TRAF5, TRANK1, TRAPPC1, TRAPPC10, TRAPPC14, TRAPPC2L, TRARG1, TRD, TRIB2, TRIM28, TRIM41, TRIOBP, TRNAU1AP, TROAP, TRPM4, TSC1, TSPAN13, TSPOAP1, TTC13, TTC21A, TTC28, TTLL3, TTN, TUBB3, TUBB4B, TUBGCP3, TUBGCP6, TUG1, TUT4, TXNIP, TYROBP, U2AF1, UBALD1, UBE2C, UBE2D3, UBE2G1, UBE2J1, UBN2, UBR5, UBTF, UBXN1, UBXN11, UBXN6, UCKL1, UCP2, UFM1, UGGT1, UGP2, UGT8, UHRF1, UHRF2, UNK, USF3, USP24, USP34, USP44, USP53, USP6, USP6NL, USP7, USPL1, VAMP1, VAMP2, VAMP4, VAV3, VCF2, VCPIP1, VDR, VMA22, VNN2, VPREB1, VPREB3, VPS13C, VPS8, VRK3, WAS, WASF3, WASHC4, WDR19, WDR33, WDR45, WDR5B, WDTC1, WEE1, WIPF1, WNK2, WTAP, WWP2, XAB2, XBP1, XKR6, XPO1, XRCC3, XYLT1, YARS1, YIPF1, YJU2B, YOD1, YPEL1, YPEL3, YPEL5, YTHDC2, ZBED11, ZBED5, ZBP1, ZBTB14, ZBTB20, ZBTB35, ZBTB44, ZBTB48, ZCCHC7, ZDHHC17, ZFAND2B, ZFAND4, ZFAND6, ZFP36L2, ZGLP1, ZHX2, ZMAT1, ZMYM1, ZNF10, ZNF101, ZNF106, ZNF117, ZNF138, ZNF141, ZNF215, ZNF254, ZNF266, ZNF280D, ZNF385B, ZNF439, ZNF493, ZNF513, ZNF532, ZNF552, ZNF580, ZNF585A, ZNF608, ZNF626, ZNF638, ZNF641, ZNF652, ZNF678, ZNF682, ZNF70, ZNF721, ZNF75A, ZNF75D, ZNF784, ZNF789, ZNF83, ZNF831, ZNF844, ZNF85, ZNF862, ZSWIM6, ZSWIM8, ZXDC

Column: pone.0064868.s002.xlsx-Fig5-Table5_6-top_640_genes_decreased_n_640; pone.0064868.s002.xlsx-SI_FigsS1-S3-top_640_genes_decreased_n_640
Genes (537): ABCA1, ABLIM1, ACTR3, ACY3, ACYP2, ADA2, ADAM17, ADAM19, ADAM28, ADARB1, AFF2, AFF3, AICDA, AKAP10, AKAP19, AMIGO2, ANK3, ANKMY2, ANKRD36, AP1G2, APLP2, AQP3, ARHGAP33, ARHGEF7, ARID2, ARMH1, ARRDC3, ASB13, ASB2, ASPH, ASXL1, ATOSA, ATP2A3, ATP6V1C1, ATP6V1G3, ATXN7, B3GLCT, B4GALT1, BACH2, BANK1, BASP1, BBX, BCAR3, BCL11A, BCL2L11, BCL6, BCL7A, BCOR, BEND5, BICD2, BIK, BMP7, BRWD1, BTG1, BZW2, C3orf70, CADPS, CAMK1, CASP2, CBFA2T2, CCDC126, CCDC85A, CCDC88A, CCNG2, CCNL1, CCP110, CD180, CD19, CD1C, CD1D, CD22, CD38, CD40, CD72, CD79A, CD79B, CD9, CDCA7, CELSR1, CFAP119, CFAP251, CHD2, CHMP7, CHN2, CHRNA1, CHST15, CITED2, CLCN4, CLEC2D, CLINT1, CMTM7, CNOT6L, CNR1, COBLL1, COL9A3, CPM, CPNE5, CPSF6, CRACD, CREBZF, CSF2RB, CUX1, CXCL8, CXCR4, CXCR5, CYB561A3, CYBB, CYP39A1, CYRIA, DAAM1, DCAF12, DCK, DDX50, DEF8, DENND1B, DERL3, DET1, DLG1, DNAJC10, DNASE1, DOCK9, DOK3, DPEP2, DTNBP1, DTX1, DUSP1, DUSP6, E2F2, E2F5, EAF2, EBF1, EED, EFHC1, EFNB2, EGR1, EHD3, EIF1, EIF4A2, ELK3, EMB, EML6, ENTPD4, ERP27, ESPL1, EYA3, EZR, FADS3, FAM107B, FAM184A, FAM3C, FAM76B, FANCA, FBLN5, FBXL7, FBXO11, FCRL1, FCRL2, FCRL3, FCRL5, FGD6, FNDC1, FOS, FOSB, FOXO1, FOXP1, FYRD1, GABARAPL1, GALNT14, GAPT, GGA2, GGNBP2, GMDS, GNB4, GPBP1L1, GPR18, GPR82, GPSM2, GPX7, GRAMD1C, GZMB, H1-3, H1-5, H2AC16, H2AC17, H2AC8, H2AX, H2BC14, H2BC5, H3C2, HDAC7, HDAC9, HECA, HELZ, HEMGN, HHEX, HIP1R, HLA-DMB, HLA-DOB, HLA-DPA1, HMCES, HMGB1, HMGB3, HNRNPD, HNRNPH2, HNRNPL, HNRNPU, HOPX, HRK, HSPA2, HTR3A, IFT25, IFT57, IGL, IGLL1, IGSF10, IKZF1, IL4R, ILF3, ING3, INPP5F, IQGAP3, IRAG2, IRS1, ITGAE, ITGAL, ITPKB, ITPR3, ITSN2, JAK3, JAZF1, JCHAIN, JUN, JUND, KANK1, KANK2, KAT2B, KATNAL1, KBTBD8, KCNH8, KCNK12, KCNMB4, KDM5D, KLF12, KLF2, KLF4, KLF6, KLHL14, KLHL24, KLHL5, KLHL6, KLRK1, KMT2A, KRR1, LBH, LCOR, LENG8, LHFPL2, LIMD2, LMO2, LONP2, LOXL2, LPP, LRCH3, LRIG1, LTB, LTBP1, LYL1, MACROH2A1, MAML3, MAP4K4, MAPK8IP3, MARCHF1, MBD4, MBNL1, MBNL2, MCTP2, MDM4, MED13L, MED17, MET, METAP2, METRNL, MEX3C, MICAL3, MILR1, MLXIP, MME, MOB1B, MORF4L2, MSI2, MTF2, MTM1, MTMR12, MYBL1, MYNN, MZB1, NADK2, NANS, NEDD4L, NEIL1, NFATC1, NFATC2, NIBAN3, NKTR, NLRC3, NMU, NPIPB3, NT5C2, NUP210, OFD1, OGA, OGFRL1, OGG1, OSBPL10, OTUD1, P2RX5, P2RY12, PACSIN1, PAG1, PALLD, PAWR, PCED1B, PDE9A, PDGFD, PDIA4, PDLIM2, PELI1, PEX5, PFKFB3, PGBD2, PIK3CG, PILRB, PIM1, PITPNC1, PLEKHA2, PLEKHG1, POLH, POLQ, POU4F1, PPP1R12C, PPP2R2A, PPP2R5C, PPP3CB, PPP6R3, PRDM15, PRKACB, PRKAR2B, PRKCA, PRKD3, PRP4K, PRPF18, PSME4, PSRC1, PTEN, PTK2, PTPRC, PTPRCAP, PTPRS, PVRIG, PXK, QPCT, RAB3GAP2, RABGAP1, RALGPS2, RAPGEF5, RAPH1, RASAL1, RASGRP2, RBBP4, RBM6, RBMS1, RCAN3, REV3L, REXO2, RGCC, RGL2, RGS13, RGS2, RHOQ, RIPOR2, RNF103, RNF144B, RNF19B, RNFT1, RPAIN, RPRD1B, RRBP1, RUBCNL, RUFY3, RUNX2, S100A10, SAFB2, SATB1, SCAF4, SEC14L1, SEL1L3, SELENOM, SELENOO, SEPTIN1, SERP2, SERPINA9, SESN3, SESTD1, SETBP1, SETD7, SETDB2, SGK1, SH3BP5, SIAH2, SIGLEC10, SLA, SLC15A2, SLC25A27, SLC25A37, SLC2A5, SLC30A4, SLC41A1, SLC4A8, SLC6A16, SLCO3A1, SLX4, SMAD5, SMIM20, SMPDL3A, SNAP23, SNRPA1, SNTA1, SNX29, SNX30, SNX5, SOS1, SOX6, SP1, SPAG16, SPI1, SPIB, SPINK2, SPINT2, SPRED2, SPTAN1, SRSF4, SRSF7, SSPN, ST14, STAP1, STIM2, STK17B, STK39, STK4, STXBP6, SUGCT, SUGP2, SULT1A1, SWAP70, SYBU, SYK, SYNE1, SYNE2, SYT17, SYTL2, SYVN1, TACC3, TAGAP, TAPT1, TASOR2, TBC1D1, TBC1D10C, TCF3, TCL1A, TENT5C, TERF2, TFEC, TGFBR2, TIGD1, TLE4, TLR9, TM2D1, TMED6, TMEM107, TMSB15A, TMT1A, TNFSF8, TNS3, TOP6BL, TP53INP1, TRA2A, TRAF5, TRANK1, TRD, TRIB2, TSC1, TSPAN13, TTC21A, TTLL3, TXNIP, U2AF1, UBE2D3, UBE2J1, UCP2, UFM1, UGT8, USP34, USP53, USPL1, VAMP1, VAV3, VCPIP1, VDR, VNN2, VPREB3, VPS13C, WASF3, WDR19, WDR45, WEE1, XKR6, XPO1, XYLT1, YPEL1, YPEL3, ZBP1, ZBTB20, ZBTB35, ZCCHC7, ZFAND4, ZFAND6, ZFP36L2, ZHX2, ZMAT1, ZNF101, ZNF141, ZNF385B, ZNF532, ZNF608, ZNF652, ZNF70, ZNF831

Column: pone.0064868.s002.xlsx-Fig5-Table5_6-top_484_genes_decreased_n_484; pone.0064868.s002.xlsx-SI_FigsS1-S3-top_484_genes_decreased_n_484
Genes (400): ABCA1, ABLIM1, ACTR3, ACY3, ADAM19, ADAM28, ADARB1, AFF2, AFF3, AICDA, AKAP10, AMIGO2, ANK3, ANKMY2, ANKRD36, APLP2, AQP3, ARRDC3, ASB13, ASB2, ASPH, ATOSA, ATP2A3, ATP6V1C1, ATXN7, B3GLCT, B4GALT1, BACH2, BANK1, BASP1, BCAR3, BCL11A, BCL2L11, BCL6, BCL7A, BCOR, BEND5, BIK, BMP7, BRWD1, BTG1, BZW2, C3orf70, CADPS, CAMK1, CBFA2T2, CCDC126, CCDC85A, CCDC88A, CCNL1, CD180, CD1C, CD1D, CD38, CD40, CD72, CD79A, CD79B, CD9, CDCA7, CFAP119, CFAP251, CHMP7, CHN2, CHRNA1, CHST15, CITED2, CLEC2D, CLINT1, CMTM7, CNOT6L, CNR1, COBLL1, COL9A3, CPM, CPSF6, CRACD, CSF2RB, CUX1, CXCL8, CXCR4, CXCR5, CYB561A3, CYP39A1, CYRIA, DAAM1, DCK, DDX50, DEF8, DENND1B, DERL3, DLG1, DNAJC10, DNASE1, DOCK9, DTX1, DUSP1, DUSP6, E2F2, E2F5, EAF2, EED, EFHC1, EGR1, EIF1, ELK3, EMB, EML6, ENTPD4, ERP27, EZR, FADS3, FAM107B, FAM184A, FAM3C, FAM76B, FANCA, FCRL1, FCRL2, FCRL3, FGD6, FNDC1, FOS, FOSB, FOXO1, FOXP1, FYRD1, GABARAPL1, GALNT14, GAPT, GGA2, GMDS, GNB4, GPR18, GPX7, GRAMD1C, GZMB, H1-3, H1-5, H2AC16, H2AC17, H2AC8, H2BC14, H3C2, HDAC7, HDAC9, HECA, HEMGN, HHEX, HIP1R, HLA-DMB, HLA-DPA1, HMCES, HNRNPD, HNRNPH2, HNRNPL, HOPX, HRK, HTR3A, IGL, IGLL1, IGSF10, IKZF1, IL4R, ING3, INPP5F, IRAG2, IRS1, ITGAE, JAZF1, JCHAIN, JUN, JUND, KANK1, KANK2, KAT2B, KATNAL1, KBTBD8, KCNH8, KCNK12, KDM5D, KLF4, KLF6, KLHL14, KLHL24, KLHL5, KLHL6, KLRK1, KRR1, LBH, LENG8, LMO2, LOXL2, LPP, LRCH3, LRIG1, LTB, MACROH2A1, MAML3, MAP4K4, MARCHF1, MBD4, MBNL1, MBNL2, MCTP2, MDM4, MED13L, MED17, MET, METAP2, METRNL, MEX3C, MICAL3, MILR1, MLXIP, MME, MORF4L2, MSI2, MTMR12, MYBL1, MYNN, MZB1, NADK2, NANS, NEIL1, NFATC1, NIBAN3, NKTR, NLRC3, NMU, NPIPB3, NT5C2, NUP210, OFD1, OGA, OGFRL1, OGG1, OSBPL10, OTUD1, P2RX5, P2RY12, PACSIN1, PAG1, PALLD, PAWR, PCED1B, PDE9A, PDGFD, PELI1, PEX5, PFKFB3, PIK3CG, PILRB, PIM1, PITPNC1, PLEKHG1, POLH, POLQ, PPP2R2A, PPP2R5C, PPP6R3, PRDM15, PRKAR2B, PRKCA, PRKD3, PRPF18, PSME4, PTEN, PTK2, PTPRC, PTPRS, PVRIG, PXK, QPCT, RAB3GAP2, RALGPS2, RAPGEF5, RAPH1, RASAL1, RASGRP2, RBM6, RCAN3, REV3L, REXO2, RGCC, RGL2, RGS13, RGS2, RIPOR2, RNF103, RNF144B, RNF19B, RNFT1, RPAIN, RPRD1B, RUBCNL, RUFY3, RUNX2, S100A10, SATB1, SCAF4, SEC14L1, SEL1L3, SERP2, SERPINA9, SESN3, SETD7, SETDB2, SGK1, SIAH2, SIGLEC10, SLA, SLC15A2, SLC25A27, SLC2A5, SLC30A4, SLC41A1, SLC6A16, SLCO3A1, SMPDL3A, SNAP23, SNRPA1, SNTA1, SOS1, SOX6, SPAG16, SPI1, SPIB, SPINK2, SPINT2, SPRED2, SRSF4, SRSF7, SSPN, ST14, STAP1, STIM2, STK17B, STK39, STK4, STXBP6, SUGCT, SULT1A1, SYBU, SYK, SYNE1, SYNE2, SYT17, SYTL2, SYVN1, TACC3, TAGAP, TASOR2, TBC1D10C, TCL1A, TENT5C, TERF2, TFEC, TGFBR2, TIGD1, TMED6, TMT1A, TNFSF8, TNS3, TOP6BL, TP53INP1, TRA2A, TRD, TRIB2, TSPAN13, TTLL3, TXNIP, UBE2D3, UCP2, UGT8, USP34, USP53, VAMP1, VAV3, VDR, VNN2, VPREB3, VPS13C, WASF3, XYLT1, YPEL3, ZBP1, ZBTB20, ZBTB35, ZCCHC7, ZFP36L2, ZHX2, ZMAT1, ZNF101, ZNF141, ZNF385B, ZNF532, ZNF608, ZNF652, ZNF831
